Paper: PMC3153368
Source: Rummagene, which extracts columns of genes from supplementary tables. Genes are given as human symbols even where the study used another organism, and not in the table's order.

Column: jbmr0025-1042-SD1.doc-0-Nearest_Gene
Caption: the top 175 most significantly associated SNPs with p < 5 × 10−4 (Supplemental **Table 1**)
Genes (71): METTL17, SYK, MIF, IL21R, LAMA1, CSPG4, L3MBTL4, PTH, TLR1, ASTN2, CSMD1, APBB1IP, RPRD1A, DLC1, CAMK4, SDK2, RFX3, TNP1, OR8S1, EIPR1, SIM2, MAPK1, PDE3A, CHRM3, SULF1, OR5K4, SLC2A11, CNTN5, SETBP1, SLC10A2, PGM2L1, ARHGAP31, LEF1, PRKCQ, ANO3, IRAK1BP1, IDO1, TRHDE, MSRA, LEFTY1, SOX6, BCAS3, DNAJC8, DOCK1, PLEKHG1, EYA1, GALNT1, ERCC4, ATP5IF1, NMU, HINT1, ADARB2, TTC23, ATP6V1H, LYLDT1, COX19, BTBD10, PHF20, PTPN22, GRM7, CLEC4M, TRIM32, PRKRIP1, PAH, LRP2, NGF, BMAL1, CACNA1E, ANP32D, RPA3, CALHM5

Column: jbmr0025-1042-SD1.doc-2-Associated_gene
Caption: the top 175 most significantly associated SNPs with p < 5 × 10−4 (Supplemental **Table 1**)
Genes (5): TNFRSF11B, TNFRSF11A, ESR1, SOST, TNFSF11
